Paper: PMC3050352
Source: Rummagene, which extracts columns of genes from supplementary tables. Genes are given as human symbols even where the study used another organism, and not in the table's order.

Column: e-67-00o33.nxml--DA
Genes (5): C12orf57, NUCLEOLIN, C7, BBS9, TBL1XR1
